Source: Rummagene, which extracts columns of genes from supplementary tables. Genes are given as human symbols even where the study used another organism, and not in the table's order.

Genes (8): PALB2 ATM BRCA2 CHEK2 MSH6 BARD1 BRCA1 BRIP1
Column: 41698_2024_618_MOESM2_ESM.xlsx-Supplementary_Data_1-Unnamed_4

Genes (45): FOXP1 MYH9 AKT1 CHD4 ARID1B KLF4 CDKN2A ESR1 KMT2D NF1 NCOR1 CASP8 SPEN KMT2C RHOA FOXA1 TP53 CTCF MEN1 CDH1 BRCA2 SF3B1 CBFB BCORL1 VAV1 FOXO3 ZFHX3 RB1 CIC RUNX1 SETD1B PIK3CA MAP2K4 GATA3 ERBB2 PIK3R1 TBX3 ARID1A FAT1 MUC16 SMAD4 ERBB3 MAP3K1 PTEN CDKN1B
Column: 41698_2024_618_MOESM2_ESM.xlsx-Supplementary_Data_3-Supplementary_Data_4_Driver_mutation_frequency

Genes (681): EPHA7 GRIN2A PER1 PWWP2A UBR5 PALB2 BTK HOXD13 HSP90AB1 RHOH ACKR3 CDH10 PCBP1 FGFR2 CCR7 STAT5B PPARG IL21R CRLF2 SH2B3 CUX1 CNBD1 CCND2 FCGR2B PRDM16 PTPRK TAL2 GPC3 CRTC3 BUB1B CCNE1 KTN1 KDM5C BCOR PMS2 SMARCD1 CREB1 CHD2 TENT5C BCL9L MITF STIL SND1 FLT3 BCL9 FANCE FGFR1 DDX3X EIF3E FLCN RPL10 IKBKB PDCD1LG2 MYO5A PAFAH1B2 NRG1 USP8 COX6C TRB SFPQ PAX7 PATZ1 NACA FANCD2 ERCC4 MAP2K1 TRIM24 H3C2 RFWD3 NDRG1 MAX MAP2K2 GPC5 EXT1 ZNRF3 BCLAF1 TRIM27 TLX3 FLNA DNM2 APC CAMTA1 CHST11 CARS1 FAM131B PRKACA CD79B SOCS1 RSPO2 ERG STK11 GPHN LEPROTL1 LHFPL6 ARHGAP5 H3-3A PPFIBP1 CDK12 LMO2 DAXX ELF4 FOXO4 ZMYM2 RARA HIF1A CD209 NSD2 ZEB1 NRAS TPR PAX8 RET KIF5B ATM KRAS MPL ITGAV BRD4 ACVR1B AFF1 ALDH2 CANT1 CYSLTR2 BCR JAK3 SEPTIN6 CD28 NT5C2 CPEB3 CBFA2T3 ROS1 ARHGEF12 ELN SDHC RAD21 PABPC1 PIK3CB BARD1 SLC34A2 BCL11A CNTNAP2 XPA NCKIPSD NUMA1 FBXO11 PRPF40B TCL1A MDM2 AR SETDB1 POLR2A USP6 BLM CEBPA ARHGAP26 EWSR1 BAP1 FBLN2 CEP43 DEK STRN POLG BCL2L12 NFATC2 HSP90AA1 IDH2 MTCP1 EIF4A2 AXIN1 KNSTRN ARHGEF10L NCOA1 STAT3 CCNC NUP98 LCK CCND3 KIAA1549 NF2 SRC EPHA3 KAT6A SUZ12 HNF1A MSN PTPN13 MECOM PTPN11 PSIP1 MLLT10 DGCR8 MUC1 DDIT3 HRAS SIX2 FSTL3 TPM4 FLT4 ALK HNRNPA2B1 HLF SHTN1 NTHL1 ACSL3 USP9X EPAS1 FKBP9 COL3A1 MACC1 TRIP11 VHL DDR2 N4BP2 BAZ1A POLD1 RAF1 IRS4 ARNT PMS1 RPN1 LIFR BTG2 PICALM GATA1 VTI1A SEPTIN5 PHF6 CBLC FANCA LATS1 CDX2 TSHR IKZF1 BCL3 ERC1 TFG HOXC13 U2AF1 LPP SKI NCOA4 DNAJB1 PRKCB RALGDS ERBB4 QKI TCF3 TET2 MYC MB21D2 MUTYH ACVR2A ABI1 FBXW7 SMARCA4 CBLB TRRAP NBN HIP1 ERCC3 MYD88 RANBP2 MSH6 NPM1 KLK2 GAS7 BAX SDHB ATRX P2RY8 FAT3 LARP4B CLTC PTPRC MYB CDC73 ZRSR2 JUN TNFRSF17 PTPRB HERPUD1 H4C9 NUTM1 PRRX1 TFE3 CCR4 PRKAR1A NONO POLE TET1 SMAD3 PRCC SETD2 LMO1 FES STAG1 NUP214 LMNA ELF3 IRF4 TAF15 DICER1 AKT3 ZMYM3 BCL10 KMT2A WAS RAC1 NKX2-1 FGFR4 PRF1 STAT6 MED12 LRP1B TNFAIP3 NCOR2 NSD3 KIT ATP2B3 BCL2 HOXA13 LCP1 EML4 TRIM33 XPC KNL1 HLA-A SDHAF2 LSM14A CD74 BTG1 NBEA TMPRSS2 CTNNB1 ARHGAP35 TGFBR2 ETNK1 SRGAP3 ACVR1 AKT2 FANCG RECQL4 FAS WRN IDH1 PDGFRB MNX1 EP300 PRDM1 IL2 FOXL2 SOX2 FIP1L1 SH3GL1 MYCN SMAD2 MSH2 EXT2 CLTCL1 HOXC11 CBL MLH1 CHCHD7 S100A7 DCC PPP6C MAFB FNBP1 YWHAE ECT2L FUS CACNA1D FANCF BRAF SSX2 PRKD1 ZBTB16 HEY1 DCTN1 USP44 MRTFA HOXD11 ACSL6 MET RAP1GDS1 SUFU HOXA9 BIRC6 ZNF479 PIERCE2 ISX PAX5 ETV4 TRA RBM10 ATF1 PCM1 ARHGEF10 MALT1 EZR SDC4 EPS15 DDX5 GMPS IL6ST CDKN1A FCRL4 LASP1 CNTRL JAK1 CEP89 GNA11 THRAP3 PAX3 CTNND2 SET XPO1 DDB2 HOXA11 CIITA BMPR1A CDH11 MYCL NFKB2 PIM1 ASXL2 POT1 AKAP9 NUTM2D CXCR4 FH SMC1A CHIC2 EED GNAS TBL1XR1 COL2A1 FAT4 SGK1 KCNJ5 STAG2 AFF3 RPL5 CHEK2 PBRM1 PTPRT CCNB1IP1 CDK4 NR4A3 FOXO1 TP63 ELL MLLT11 RPL22 NCOA2 MGMT CSF3R CD274 MAP3K13 PLCG1 RBM15 ARID2 ZNF429 IGL CALR PDGFB FAM135B GATA2 LEF1 FGFR3 NOTCH1 NOTCH2 MAF SRSF3 TNC TMEM127 NAB2 ETV5 CREB3L1 POU5F1 HMGA1 CDK6 EIF1AX REL SSX1 RGPD3 TMSB4X TEC MSI2 DDX6 WWTR1 TFPT NTRK1 WDCP ABL1 ATR JAZF1 MN1 CYP2C8 IKZF3 HOOK3 ZNF384 SMARCB1 MYOD1 CDH17 PDE4DIP GOLGA5 GRM3 TNFRSF14 CTNNA2 CSF1R CUL3 EZH2 TFEB CRTC1 IL7R CARD11 ANK1 MLLT1 TSC2 KLF6 AXIN2 AMER1 LYN PRDM2 SETBP1 LYL1 RGS7 CASP9 SLC45A3 TCEA1 ERCC2 CASP3 FLI1 OLIG2 CYLD SIX1 CNOT3 NFIB MLLT6 KEAP1 GOPC RMI2 GLI1 SYK AFF4 EGFR CD79A TCF7L2 SFRP4 COL1A1 NFKBIE BCL11B CCDC6 TRAF7 WT1 NIN SPOP NFE2L2 RNF43 ROBO2 FANCC POU2AF1 DCAF12L2 FHIT CDKN2C H3-3B ABL2 MYH11 MUC4 SOX21 CCND1 SSX4 FAM47C BIRC3 FUBP1 TCF12 SIRPA BMP5 TSC1 ARAF RNF213 ITK MAML2 ETV1 ELK4 ZNF521 NTRK3 PPM1D SALL4 ZNF331 RAD51B BRIP1 WNK2 PREX2 ATIC TFRC EBF1 MAPK1 MTOR DDX10 LATS2 BRD3 OMD PTPN6 KDM6A RAD17 PTCH1 DROSHA SNX29 ERCC5 ID3 PTPRD TLX1 MDM4 FEV SPECC1 WIF1 KDSR CLIP1 IGF2BP2 PPP2R1A TRD LZTR1 BRCA1 BCL7A SDHD SRSF2 IGH CNBP SMARCE1 PML TPM3 ASXL1 NUTM2B SMO PLAG1 RSPO3 JAK2 CREB3L2 AFDN SDHA B2M SBDS CSMD3 CREBBP ETV6 IGK RUNX1T1 GNAQ NSD1 TERT CRNKL1 SS18 RABEP1 DNMT3A ZCCHC8 ATP1A1 PBX1 POLQ KAT6B KAT7 APOBEC3B FEN1 CTNND1 KDR ASPSCR1 LRIG3 PTK6 PHOX2B FOXR1 BCL6 A1CF SS18L1 TAL1 MLLT3 KDM5A PDGFRA CTNNA1 HMGA2 SEPTIN9
Column: 41698_2024_618_MOESM2_ESM.xlsx-Supplementary_Data_4-Supplementary_Data_5_Non-driver_gene_mutation_frequency

Paper: PMC11133314
